Paper: PMC6396423
Source: Rummagene, which extracts columns of genes from supplementary tables. Genes are given as human symbols even where the study used another organism, and not in the table's order.

Column: supp_gr.241414.118_Supplemental_Table_S2.xlsx-Gold_standard_genes-Unnamed_0
Caption: Supplemental Material
Genes (77): ATM, ATR, ATRIP, ATRX, BARD1, BLM, BRCA1, BRCA2, BRIP1, CHEK1, CHEK2, CLSPN, DMC1, DNA2, EME1, ERCC4, EXO1, FAAP100, FAAP20, FAAP24, FANCA, FANCB, FANCC, FANCD2, FANCE, FANCF, FANCG, FANCI, FANCL, FANCM, FBH1, FEN1, GEN1, H2AX, HLTF, HUS1, LIG1, MCPH1, MDC1, MND1, MRE11, MUS81, NBN, PALB2, PCNA, POLD1, POLE, PSMC3IP, RAD1, RAD17, RAD50, RAD51, RAD51B, RAD51C, RAD51D, RAD52, RAD54B, RAD54L, RAD54L2, RAD9A, RBBP8, RECQL4, RECQL5, RMI1, RNF168, RNF8, RPA1, RTEL1, SLX1A, SLX4, SPO11, TOP3A, TOPBP1, TP53BP1, WRN, XRCC2, XRCC3

Column: supp_gr.241414.118_Supplemental_Table_S5.xlsx-S5-Gene
Caption: Supplemental Material
Genes (17): ABCE1, AP3M1, BUD23, CREB3, ELP4, FCHO1, FIGN, NME1, NSA2, RAB3GAP2, RAN, RASEF, SMG1, TXNDC9, UPF1, WDR91, ZDHHC13

Column: supp_gr.241414.118_Supplemental_Table_S3.xlsx-BLM-Mammalians
Caption: Supplemental Material
Genes (50): AGGF1, ANKS4B, AP5M1, ATAD2, BCO2, BKGD, CCDC174, CEP350, CEP76, CFAP91, CSPP1, DAP3, DPM1, FANCL, GNL2, KRIT1, LRRK2, MPHOSPH8, NUCKS1, NUP205, PLCZ1, PNPLA8, PPP1R12A, PSMD12, PURG, RNF182, SASS6, SKA3, SLU7, SPDYE1, SPDYE16, SPDYE2, SPDYE2B, SPDYE4, SPDYE5, SPDYE6, SSB, SUCO, SYCP1, TBC1D23, TBC1D31, TEX47, TOPBP1, TRIP12, UBE3A, USP16, VRK1, WDPCP, XRCC4, YTHDC1

Column: supp_gr.241414.118_Supplemental_Table_S3.xlsx-BLM-Vertebrates
Caption: Supplemental Material
Genes (50): AGGF1, ANKS4B, AP5M1, ATAD2, BCO2, CCAR1, CCDC174, CEP76, CSPP1, DAP3, DPM1, ELP2, FANCL, GPR152, ICE2, KMT5B, KRIT1, LHCGR, LRRK2, MTRF1, NGF, NUP205, PLCZ1, PNPLA8, PPP1R12A, PSMD12, RBM22, RHNO1, RNF182, RPS3, SASS6, SCG2, SKA2, SPDYE1, SPDYE16, SPDYE2, SPDYE2B, SPDYE3, SPDYE4, SPDYE5, SPDYE6, SSB, SUCO, TOPBP1, UBE3A, ULK4, VRK1, XRCC4, YTHDC1, ZWILCH

Column: supp_gr.241414.118_Supplemental_Table_S3.xlsx-BLM-Animals
Caption: Supplemental Material
Genes (49): ASCC3, BMPR1A, C5orf47, CD46, CHIC1, DAP3, DCXR, DPM1, EIF3E, ELP2, GDF15, GPR152, HEATR5A, IFT172, ISY1, ISY1-RAB43, KIF11, KIFC2, LLPH, MRPS33, MRPS6, MYLK3, NAA50, NBPF1, NBPF12, NBPF15, NEUROG2, PNPLA8, PSMD12, PUS3, RBM22, RHNO1, RIOK2, RPS3, SEC24D, SIAH3, SLCO1B1, SPAST, SPDYE1, SPDYE16, SPDYE2, SPDYE2B, SPDYE5, SPDYE6, SSB, TBC1D23, TENT2, VRK1, ZNF793

Column: supp_gr.241414.118_Supplemental_Table_S3.xlsx-BLM-Fungi
Caption: Supplemental Material
Genes (50): ARL10, ARL11, ARL4D, ATP10A, ATP10B, ATP10D, ATP11A, ATP11B, ATP11C, ATP8A2, ATP8B2, ATP8B4, ATP9A, BRIP1, CARS2, CDC20, CDC20B, CDC42BPA, EEF2, HERC3, HERC4, HERC5, HERC6, HFM1, KIF12, KIF15, KIF18B, KIF24, KIF27, KIF2A, KIF2B, KIF2C, KIF4A, KIF6, KIF9, KIFC2, KIFC3, RARS1, RARS2, RECQL, RECQL4, RECQL5, RTEL1, SEC11C, TARS1, TARS2, TARS3, WRN, XPNPEP1, XPNPEP2

Column: supp_gr.241414.118_Supplemental_Table_S3.xlsx-BLM-Plants
Caption: Supplemental Material
Genes (50): ABCD1, ABCD2, ABCD3, ABCD4, ABHD1, ADRM1, ANGEL1, BRF1, CNOT9, CPSF2, DDX47, ECT2, EME1, EPS15L1, ERCC2, FAHD1, FAHD2A, FAHD2B, GPD2, HIPK3, HIPK4, MAP4K2, MTRF1L, PAK1, PAK2, PAK3, PIK3R2, POLE, POLR2C, PPME1, RARS2, RSL24D1, SLC9A2, SLC9A5, SLC9A8, SRA1, TACC3, TAF5, TAF5L, TTC27, UBE3B, UBE3C, UTP25, VARS1, VARS2, VPS13B, WARS2, WDR24, WDR82, WWC1

Column: supp_gr.241414.118_Supplemental_Table_S3.xlsx-BLM-Protists
Caption: Supplemental Material
Genes (50): AGAP9, AREL1, ATP10A, ATP10B, ATP10D, ATP11A, ATP11B, ATP11C, ATP13A1, ATP6V0A2, ATP6V0A4, ATP6V0D2, ATP8A1, ATP8B4, CHD1, CHD2, CHD3, CHD4, CHD5, CHD6, CHD7, CHD8, CHD9, DIS3, DIS3L, DRG2, EIF5B, ERCC6, ERCC6L, HACE1, HECW1, HECW2, HELLS, HUWE1, ITCH, MTREX, NEDD4, NEDD4L, POLA1, RAD54B, RECQL, RECQL4, RECQL5, SMARCA1, SMARCA5, SMURF1, SMURF2, WRN, WWP1, WWP2

Column: supp_gr.241414.118_Supplemental_Table_S3.xlsx-BLM-Eukaryotes
Caption: Supplemental Material
Genes (50): ACTL9, ARL10, ARL14, ATP11A, ATP11B, ATP11C, ATP8A1, ATP8A2, ATP8B1, ATP8B2, ATP8B3, ATP8B4, CHD1L, DARS1, DIMT1, DRG1, DRG2, HELLS, IARS1, KIF18B, KIFC1, KIFC2, MTREX, PMM2, PPP1CA, PPP1CB, PPP1CC, PPP2CA, PPP2CB, PPP6C, PSMA5, PSMB5, PSMB8, PSMD14, RAD54B, RARS2, RECQL, RECQL5, SAR1A, SAR1B, SMARCA1, SMARCA5, SMARCAD1, TARS1, TARS2, TARS3, UBA6, UBA7, WARS1, WRN

Column: supp_gr.241414.118_Supplemental_Table_S3.xlsx-RAD51-Mammalians
Caption: Supplemental Material
Genes (50): ADAM23, BTBD10, CDC27, CDC73, CHUK, DHX15, DIP2A, DIP2B, DNAJC12, DPP8, DRD3, FLVCR1, FZD3, GABRA1, GOLPH3L, GOSR1, GPBP1L1, ING3, KCTD6, KRIT1, LEF1, MEP1B, MREG, MSANTD3-TMEFF1, MTRF1, NOL10, NPEPPS, P4HA1, PEX7, PPA1, PPP6C, PRMT3, PSMD14, ROCK1, ROCK2, SHOC2, SLC25A14, SLC39A9, SNRNP40, SPAG9, SRP54, ST7L, STK38, TAF2, TAOK3, TBX20, TMEFF1, TMOD2, UBE2E3, UBXN4

Column: supp_gr.241414.118_Supplemental_Table_S3.xlsx-RAD51-Vertebrates
Caption: Supplemental Material
Genes (50): BTBD10, CAB39, CLIC4, CTNNB1, DHX15, DIP2A, DIP2B, DIP2C, FBXL20, GABRA1, GALNT1, HSPE1-MOB4, KCTD6, KLHL13, KLHL9, MED10, NAA15, NDST4, NOL10, NPEPPS, PDK3, PIK3R3, PPA1, PPP2CA, PPP2CB, PPP6C, PRKAG1, PRKD3, PSMD14, RALA, RBBP4, RGS6, ROCK1, ROCK2, RPS12, SAR1A, SAR1B, SEC23A, SEC61A1, SHOC2, SLC39A9, SNRNP40, SRP54, STK38, TAOK3, TBX20, TEAD1, UBE2E1, UBE2E3, YES1

Column: supp_gr.241414.118_Supplemental_Table_S3.xlsx-RAD51-Animals
Caption: Supplemental Material
Genes (50): AKT1, AKT2, AKT3, BLK, BTBD10, CSK, DDX1, DMC1, FGR, FRK, FYN, GFPT1, GFPT2, GRAP, GRAPL, GRB2, HCK, HPCAL4, HSPA1A, HSPA1B, HSPA1L, HSPA2, HSPA8, ITCH, LYN, MAPK10, MAPK8, MYH14, NDUFV2, PPP1CB, PRPS1, PRPS1L1, PRPS2, RAB2A, SLC25A31, SLC25A4, SLC25A5, SLC25A6, SNX12, SRC, SRP54, TXK, UBE2A, UBE2B, UBE2E3, UCK2, VPS4B, VSNL1, XRN2, YES1

Column: supp_gr.241414.118_Supplemental_Table_S3.xlsx-RAD51-Fungi
Caption: Supplemental Material
Genes (50): ABCE1, CNBP, DDI1, DDI2, DMC1, FOXD4L3, FOXD4L4, FOXD4L5, FOXD4L6, FOXJ1, FOXK1, FOXK2, FOXL2, FTSJ1, GPD1L, HELZ2, MUS81, MYH1, MYH10, MYH11, MYH13, MYH14, MYH15, MYH2, MYH3, MYH4, MYH6, MYH7, MYH7B, MYH8, MYH9, MYO18A, MYO18B, NRIP2, NRIP3, PPP5C, RAD51B, RAD51C, SLF1, STIP1, TERT, TTC3, UBA52, UPF1, XPR1, XRCC2, XRCC3, XRN1, XRN2, ZCCHC13

Column: supp_gr.241414.118_Supplemental_Table_S3.xlsx-RAD51-Plants
Caption: Supplemental Material
Genes (45): ANKRA2, ANKRD2, ANKRD20A1, ANKRD24, ANKRD30BL, ANKRD53, ANKRD62, ANKRD63, ASB12, ASB18, ASB3, ASB7, ASB8, BYSL, CDKN2C, DHX8, DMC1, ESPNL, FEM1B, FEM1C, GMEB1, GPR75-ASB3, MRTO4, NEIL2, NFKBIA, NRIP2, NRIP3, POTEB2, POTEB3, POTEC, POTED, POTEG, POTEH, POTEM, PSMD10, RAD51B, RAD51C, STIP1, TMF1, TRAFD1, TTC3, XAF1, XRCC3, ZDHHC13, ZDHHC17

Column: supp_gr.241414.118_Supplemental_Table_S3.xlsx-RAD51-Protists
Caption: Supplemental Material
Genes (50): CCT5, CENPA, DMC1, EEF2, EIF4A1, EIF4A2, EIF4A3, H3-4, H3-5, H3-7, H3C14, H3C2, PDIK1L, PIM3, RAB19, RAB27B, RAB30, RAB33A, RAB33B, RAB34, RAB36, RAB39B, RAB43, RAD51B, RAD51C, RAD51D, RNF4, RPL37A, SBK2, SBK3, TPT1, TRIM60, TRIM65, TRIM7, UBE2L6, UBE2U, UBL7, WDR97, XRCC2, XRCC3, ZDHHC12, ZDHHC15, ZDHHC19, ZDHHC2, ZDHHC20, ZDHHC21, ZDHHC22, ZDHHC23, ZDHHC24, ZMYM3

Column: supp_gr.241414.118_Supplemental_Table_S3.xlsx-RAD51-Eukaryotes
Caption: Supplemental Material
Genes (49): ABCE1, ARL1, ARL17A, ARL4A, ARL4C, ARL4D, ARL5A, ARL5B, ARL5C, CENPA, DDI1, DMC1, DRG1, FTSJ1, H3-4, H3-5, H3-7, H3C14, H3C2, MRM2, PPP5C, RAB10, RAB22A, RAB2A, RAB2B, RAB30, RAB31, RAB39B, RAB3A, RAB3B, RAB3C, RAB3D, RAD51B, RAD51C, STIP1, TUBA1A, TUBA1B, TUBA1C, TUBA3C, TUBA3E, TUBA4A, TUBA4B, TUBA8, TUBAL3, UBA52, XRCC3, XRN1, XRN2, ZCCHC13
